Source: Rummagene, which extracts columns of genes from supplementary tables. Genes are given as human symbols even where the study used another organism, and not in the table's order.

Genes (13): AKT1 MAPK1 ESR1 SRC MAPK14 PIK3R1 MAPK3 MYC PIK3CA STAT3 RELA JUN TP53
Column: fphar-13-844400.nxml--Gene_symbol
Caption: of the node are based on the degree. As shown in Figure 2A and **Table 1**  Designations and topological parameters of core genes in the PPI networkSRCSTAT3MAPK3TP53MAPK1JUNPIK3CAPIK3R1RELAAKT1ESR1MAPK14MYC

Paper: PMC9035666
